Paper: PMC13604469
Source: Rummagene, which extracts columns of genes from supplementary tables. Genes are given as human symbols even where the study used another organism, and not in the table's order.

Column: v1.xml-Table_3-Node
Genes (9): AKT3, DDIT4, FNIP2, FZD5, GSK3B, IRS1, NRAS, PIK3CD, PRKCB
